Paper: PMC10617780
Gene lists read by software from the paper's tables and supplementary files (Rummagene). Names were converted to human gene symbols, whatever the organism studied; row order is not kept.

Column: jci-133-166224-s230.xlsx-Figure_6O-Fig_6O; jci-133-166224-s230.xlsx-Figure_6P-Fig_6P; jci-133-166224-s230.xlsx-Supplemental_Figure_9H-Fig_S9H; jci-133-166224-s230.xlsx-Supplemental_Figure_9I-Fig_S9I
Caption: Supporting data values
Genes (7): ARG1, CD163, IL10, IL12A, IL12B, IL1B, MRC1

Column: jci-133-166224-s230.xlsx-Supplemental_Figure_11M-Fig_S11M
Caption: Supporting data values
Genes (6): ARG1, CD163, IL12A, IL1B, ITGAM, TGFB1
